Paper: PMC4287438 (part 3 of 3)
Gene lists read by software from the paper's tables and supplementary files (Rummagene). Names were converted to human gene symbols, whatever the organism studied; row order is not kept.

Column: pgen.1004885.s011.xlsx-2932_sorted_by_HMM7_at_Maxpos-symbol
Caption: However, among peaks lacking full canonical p53REs, p53RE half-sites (decamers) were common (90%, 239/267, **Data File S1**)  Su p53 2932 peaks, HMM7 at peak, PWMs, phyloP, multiples, repeats, DAVID.xlsx.(XLSX)  Click here for additional data file
Genes (2167): AAR2, AARS2, ABCA13, ABCA4, ABCB9, ABLIM2, ACAP3, ACBD6, ACER2, ACKR3, ACO1, ACOXL, ACSF3, ACSM6, ACTA2, ACTB, ACTBL2, ACTL7A, ACTN1, ACTR3B, ACY3, ACYP2, ADA, ADAM19, ADARB2, ADCY9, ADGRD2, ADGRG1, ADGRL2, ADGRL3, ADORA2B, ADPGK, ADRA1D, ADRA2B, ADRA2C, ADRB1, ADRB2, ADSL, AEBP2, AEN, AGFG1, AHCTF1, AHCY, AKAP6, AKAP8L, AKNA, AKNAD1, AKR1A1, AKR1D1, AKT2, ALCAM, ALDH1A3, ALDH3A1, ALK, ALKBH3, ALOX5, AMER2, AMER3, AMOTL2, AMZ1, AMZ2, ANK1, ANK2, ANK3, ANKDD1A, ANKEF1, ANKFN1, ANKFY1, ANKH, ANKRA2, ANKRD1, ANKRD11, ANKRD18A, ANKRD2, ANKRD33B, ANKRD40, ANKRD40CL, ANKRD44, ANKRD46, ANKRD50, ANKRD52, ANKS6, ANO6, ANO9, ANXA1, ANXA10, AP3S2, AP5Z1, APBB1IP, APBB2, APC2, APCDD1, APCDD1L, APOB, APOBEC3C, APOBEC3H, APOBEC4, ARAP1, ARAP2, ARC, AREG, ARHGAP10, ARHGAP22, ARHGAP25, ARHGAP26, ARHGAP42, ARHGEF1, ARHGEF12, ARHGEF19, ARHGEF3, ARHGEF4, ARID1A, ARID1B, ARID3A, ARID5B, ARL2, ARL4A, ARL8B, ARMC2, ARNT2, ARRDC2, ARVCF, ASAP1, ASB1, ASCC1, ASCC3, ASCL4, ASTN2, ASXL3, ATAD2B, ATF3, ATF7IP2, ATG4A, ATL1, ATL2, ATN1, ATP12A, ATP1B1, ATP2A1, ATP2A2, ATP5IF1, ATP5MF, ATP5MJ, ATP6V0A4, ATP6V1B1, ATP6V1H, ATP9A, ATXN2L, ATXN3, AURKAIP1, AUTS2, AVP, AVPR1A, AXIN2, AXL, AZIN1, B3GALT2, B3GAT2, B4GALT6, B4GALT7, BACH1, BAK1, BAX, BAZ1A, BAZ2A, BBC3, BBS2, BBS9, BCAS3, BCAS4, BCKDHB, BCL11A, BCL11B, BCL2, BCL2A1, BCL2L1, BCL2L14, BCL3, BCL7A, BCOR, BDH1, BDNF, BEND3, BET1, BFSP1, BHLHE40, BICD1, BICD2, BICDL1, BIRC3, BLOC1S2, BLVRA, BMP3, BMP4, BMP7, BNC2, BNIP1, BNIP2, BNIP3, BNIP5, BOD1L1, BPNT2, BRAF, BRMS1L, BTG1, BTG2, BTG3, BTG4, BTN3A2, BTNL3, BUD13, C10orf71, C11orf16, C11orf24, C11orf91, C12orf42, C14orf180, C16orf54, C16orf82, C17orf100, C17orf67, C18orf32, C19orf47, C1QTNF12, C1orf115, C1orf94, C2CD4B, C5orf15, C5orf22, C6orf58, C7orf33, C8orf34, C9orf50, C9orf72, C9orf85, CA10, CA5A, CABLES1, CACNA1D, CACNA1E, CACNG3, CALD1, CALM1, CALM2, CALML6, CALN1, CALR, CAMK2D, CAMK2G, CAMP, CAMSAP1, CAPN12, CAPN13, CAPN2, CAPN9, CAPRIN1, CARMIL1, CARNMT1, CARTPT, CASK, CBFA2T2, CBFA2T3, CBLN1, CBR4, CBS, CBX2, CBX5, CCBE1, CCDC15, CCDC158, CCDC167, CCDC170, CCDC18, CCDC185, CCDC196, CCDC34, CCDC59, CCDC60, CCDC85A, CCDC88A, CCDC88C, CCDC90B, CCDC97, CCKAR, CCL1, CCL27, CCM2, CCN6, CCND1, CCNG1, CCNG2, CCNK, CCNL1, CCP110, CCR7, CCSER2, CCT4, CD180, CD2, CD274, CD300LG, CD34, CD38, CD46, CD5, CD58, CD70, CD83, CD86, CD9, CD96, CDAN1, CDC14C, CDC16, CDC42, CDC42EP3, CDC5L, CDC7, CDH3, CDH8, CDH9, CDK1, CDK17, CDK2AP1, CDKAL1, CDKN1A, CDYL, CEACAM21, CEL, CELF2, CEP120, CEP164, CEP250, CEP57L1, CEP68, CERS4, CERS6, CFAP144, CFAP20DC, CFL1, CFTR, CGB7, CHAC2, CHAMP1, CHAT, CHD6, CHD9, CHI3L2, CHIT1, CHL1, CHMP6, CHRNA3, CHRNA6, CHST14, CHST15, CHST2, CHST6, CIC, CIMAP3, CITED2, CITED4, CKM, CLBA1, CLDN1, CLDN10, CLDN14, CLDN23, CLEC16A, CLEC18B, CLEC3A, CLIC6, CLIP2, CLMN, CLP1, CLRN3, CLTC, CMAS, CMBL, CMIP, CMTM7, CMTR1, CNFN, CNOT2, CNTN1, CNTN2, CNTN5, COA1, COG2, COIL, COL13A1, COL4A1, COL9A2, COL9A3, COLGALT2, COMMD1, COMMD10, COMMD2, COMT, COPS7B, CORO6, COX4I2, CPAP, CPEB2, CPEB4, CPLX2, CPPED1, CPSF1, CPSF4, CPSF4L, CRCP, CREG1, CRMP1, CROCC, CSF1, CSF1R, CSF2, CSK, CSMD1, CSNK1E, CSPG4, CST7, CSTB, CTBS, CTIF, CTNNB1, CTNND1, CTNND2, CTTNBP2NL, CUL1, CUL9, CUX2, CXCL12, CXCL13, CXCR2, CXCR4, CYB561A3, CYFIP2, CYLD, CYP11A1, CYP1B1, CYP26A1, CYP26B1, CYP3A4, CYP3A7, CYP4F2, CYP4F3, CYREN, CYRIA, CYTH4, CYTL1, CYYR1, DAB1, DACH1, DACT1, DAD1, DAPK1, DAPL1, DCAF17, DCAF5, DCAKD, DCC, DCLRE1B, DCN, DCP1A, DCP1B, DCPS, DCT, DCTN5, DCXR, DDB2, DDHD2, DDIT4, DDO, DDR1, DDX1, DDX51, DDX55, DDX59, DEDD2, DEGS2, DENND1A, DENND2D, DEPDC1, DEPP1, DERA, DESI2, DGAT1, DGCR6, DGCR6L, DGKG, DGKZ, DHRS2, DHRS3, DHRS7, DHX35, DIAPH1, DIPK2A, DISP1, DISP3, DLEU7, DLG1, DLG2, DLG5, DLGAP1, DLGAP5, DMAP1, DMD, DMRT3, DMTN, DNAJB2, DNAJB6, DNAJC11, DNAJC25, DNAJC5G, DNMT3A, DNMT3B, DPEP1, DPEP2, DPH7, DPY19L4, DRAM1, DRAP1, DRC11, DRD1, DRG2, DSCAML1, DSE, DST, DSTYK, DTHD1, DTWD1, DUS1L, DUS2, DUSP11, DYNC1H1, DYRK1A, E2F7, EBI3, ECE1, ECI2, EDA2R, EDAR, EDC4, EDDM3A, EDEM3, EDN1, EDN2, EEA1, EED, EEF2KMT, EEIG1, EFCAB10, EFCAB5, EFNA1, EFNA5, EGFL7, EGFLAM, EGR3, EHF, EIF1B, EIF2AK4, EIF2B1, EIF2B3, EIF2D, EIF3H, EIF4E2, EIF5B, ELAC1, ELF3, ELFN1, ELFN2, ELMO1, EMILIN3, EN2, ENC1, ENGASE, ENPP6, EP300, EPAS1, EPB42, EPC1, EPHA2, EPHB3, EPHB4, EPM2AIP1, EPPK1, EPS8, EPS8L2, EQTN, ERCC4, ERH, ERMP1, ESPNL, ESR1, ESRP1, ESRRB, ESYT2, ETNK1, ETS2, ETV3, ETV5, ETV6, ETV7, EVC, EVL, EXD3, EXOC2, EXTL3, EZH2, FABP5, FABP6, FADS1, FAF1, FAH, FAM110A, FAM110B, FAM114A2, FAM133A, FAM135B, FAM13C, FAM151B, FAM162A, FAM169A, FAM170A, FAM174B, FAM20A, FAM20B, FAM3A, FAM3C, FANCI, FAR1, FARP2, FARS2, FAT2, FBLN1, FBLN2, FBXL15, FBXO22, FBXO34, FBXO8, FBXW7, FCAMR, FCER2, FCHO2, FCHSD2, FCMR, FCN1, FDXR, FER1L6, FERD3L, FERMT1, FFAR1, FGD3, FGF13, FGF2, FGF9, FGFR2, FGFR3, FGR, FHL2, FIGN, FIGNL1, FLI1, FLNA, FLOT1, FMN1, FMOD, FMR1NB, FNDC1, FNTB, FOSL1, FOXB1, FOXC1, FOXJ1, FOXK1, FOXK2, FRA10AC1, FREM2, FRMD4A, FRMD8, FRMPD2, FRY, FSCN1, FSHB, FSIP2, FST, FTH1, FUCA1, FUT9, FXYD2, FZD8, GAA, GAB1, GAB2, GADD45A, GADD45B, GADD45G, GADL1, GALNT11, GALNT17, GALNT18, GALNT7, GAREM2, GARIN2, GARNL3, GAS6, GAS7, GASK1B, GATD3, GBE1, GCC2, GCLC, GCNT3, GCSAM, GCSH, GDF15, GDNF, GDPD5, GFOD2, GGACT, GHITM, GHRHR, GIGYF1, GIMAP6, GIT1, GJB6, GJD2, GJD3, GLI2, GLI3, GLIS2, GLOD4, GLRA1, GLS2, GML, GMPR, GNA11, GNA15, GNAI1, GNAI2, GNAQ, GNAT3, GNB1L, GNE, GNG2, GNG4, GNS, GOLGA1, GOLGB1, GOLIM4, GORASP2, GOT2, GPBP1, GPC1, GPC3, GPCPD1, GPD2, GPHN, GPR12, GPR132, GPR150, GPR26, GPR39, GPR87, GPX1, GPX7, GRB10, GRHL3, GRIA1, GRIN1, GRIP2, GRN, GRP, GRPEL2, GRSF1, GSE1, GSG1L, GSK3B, GSN, GSPT1, GTF2B, GTF2I, GTF3C3, GUCA2B, H1-1, H2BC11, H4C13, H4C16, H4C2, H4C3, HAAO, HAO2, HCRTR1, HDAC11, HDAC9, HDDC3, HDGFL1, HERC5, HERPUD1, HES1, HES2, HGF, HGFAC, HHAT, HHATL, HHIPL2, HIC1, HIKESHI, HIPK2, HIVEP1, HIVEP3, HLA-B, HLA-DOB, HLF, HMCN1, HMGA2, HNRNPA3, HNRNPUL1, HOMER3, HPSE2, HRAS, HROB, HS1BP3, HS3ST1, HS3ST4, HS6ST2, HSD17B3, HSDL2, HSP90AB1, HSPA4L, HSPB3, HSPG2, HTR2C, HTR5A, HTRA1, HYOU1, ICA1, ICAM4, ICE1, ICOS, ID2, ID3, ID4, IER3, IER5, IFNG, IFNGR2, IFT27, IFT38, IGBP1, IGF1, IGFL3, IGHMBP2, IKBIP, IKBKE, IL10RA, IL12RB1, IL1A, IL1B, IL20RB, IL21R, IL23R, IL33, IL6, IL6R, IL7, INKA2, INO80, INO80D, INPP1, INPP5B, INTS1, INTS12, INTS15, INTS5, IP6K3, IRAG2, IRAK1BP1, IRAK2, IRF2BP2, IRF2BPL, IRF5, ISM1, ISX, ITFG1, ITGAM, ITGB6, ITLN2, ITM2A, ITM2C, ITPKB, ITPKC, ITPR2, ITPRID1, ITSN2, JADE1, JADE3, JAG1, JARID2, JMJD4, JRK, JUNB, JUND, KALRN, KAT2B, KAT6A, KAZN, KBTBD6, KCMF1, KCNC2, KCNC4, KCND2, KCNE4, KCNH2, KCNIP2, KCNJ11, KCNJ12, KCNJ18, KCNK18, KCNK2, KCNK9, KCNMA1, KCNN3, KCNN4, KCTD1, KCTD12, KCTD16, KCTD20, KDM1A, KDM4C, KDM6A, KDM8, KDR, KIAA0825, KIAA1671, KIF20B, KIF26A, KIF26B, KIF2A, KIF5C, KITLG, KLF12, KLF13, KLF3, KLF4, KLHDC4, KLHDC7A, KLHL12, KLHL18, KLHL29, KLHL30, KLHL38, KLLN, KMT2A, KMT5B, KPNA1, KRABD3, KREMEN1, KRT17, KRT80, KRT83, KRTAP10-6, KRTAP10-7, KSR1, KYNU, LALBA, LAMC2, LAMC3, LAMP1, LAMTOR2, LARS2, LBX1, LCA5, LCE1B, LCE1E, LCE5A, LCN15, LCOR, LCT, LDB1, LDHD, LDLRAD4, LFNG, LGALS7, LGI1, LGR6, LHFPL2, LHPP, LIF, LIMD2, LIMK2, LIMS1, LIPA, LITAF, LLPH, LMNA, LNPEP, LONP2, LOXHD1, LPCAT3, LRATD1, LRATD2, LRFN2, LRIG3, LRP12, LRP2, LRP5, LRP8, LRRC18, LRRC28, LRRC37A3, LRRC59, LRRFIP2, LRRN1, LRRN3, LRRTM1, LRTM2, LSMEM1, LSP1, LUC7L2, LY6H, LYPD1, LYPLA1, LYRM1, LYST, LZTS1, M6PR, MACC1, MACF1, MACROD2, MAD1L1, MAF, MAGEB6, MANBA, MANEA, MAP10, MAP2K3, MAP2K6, MAP3K10, MAP3K20, MAP3K5, MAP3K7, MAP4K4, MAPK10, MAPK12, MAPK1IP1L, MAPK6, MAPK8, MAPK8IP3, MAPKBP1, MARCHF1, MARCKS, MARVELD1, MAT2B, MATCAP2, MBD6, MBL2, MBOAT1, MBP, MBTPS2, MCAT, MCHR1, MCHR2, MCM4, MCM5, MCOLN2, MCPH1, MDFI, MDM2, MDM4, ME3, MED13, MED23, MED4, MED9, MEGF6, METRNL, METTL15, METTL21C, METTL22, METTL27, METTL5, MEX3B, MFAP3L, MFSD11, MFSD2A, MFSD6, MFSD6L, MGAT1, MGAT3, MGST2, MGST3, MICAL2, MICALL1, MICALL2, MICB, MID1, MIER1, MIER2, MINK1, MIS18BP1, MIXL1, MKLN1, MKNK2, MKRN2, MKRN3, MLEC, MLH1, MLLT3, MMP14, MMUT, MNAT1, MOB3A, MOV10, MOV10L1, MOXD1, MPEG1, MPHOSPH10, MPND, MPRIP, MR1, MRC2, MROH2B, MRPL1, MRPL27, MRPL39, MRPL4, MRPL44, MRPL51, MRPL58, MRPS10, MRPS15, MRPS23, MRTFA, MS4A13, MSANTD1, MSGN1, MSH6, MSI2, MSL2, MSX2, MTA2, MTAP, MTCL2, MTERF4, MTF2, MTHFD1L, MTPAP, MTURN, MTX2, MTX3, MUC12, MUC15, MUC2, MUC6, MX1, MYBL1, MYC, MYH10, MYH13, MYL12B, MYL5, MYLK, MYNN, MYO16, MYO3B, MYO5C, MYT1, N4BP1, N4BP2L1, NAALADL2, NAB2, NACC2, NANOS1, NAPA, NAPG, NARS1, NAV1, NAV3, NBPF1, NBPF3, NCALD, NCAM1, NCBP3, NCF4, NCK2, NCOA2, NCOA3, NCOR2, NCR3LG1, NDST4, NDUFAF1, NDUFAF5, NDUFS7, NDUFV2, NECAP2, NECTIN1, NECTIN3, NEDD4L, NEFH, NEGR1, NEK8, NEK9, NELFB, NEO1, NEURL1B, NFAM1, NFATC2, NFE2L2, NFIB, NFKB2, NFKBIA, NFX1, NGF, NHLH2, NHLRC1, NHLRC3, NHS, NIN, NIPA2, NKAIN1, NKAIN4, NKPD1, NKX2-2, NKX6-2, NLGN1, NLRC3, NME1-NME2, NMNAT3, NMUR2, NOC4L, NOL9, NOPCHAP1, NOS2, NOTCH1, NPL, NPNT, NR1H3, NR2F6, NR3C1, NR5A2, NRG3, NRN1, NRP1, NRP2, NRXN1, NRXN3, NSFL1C, NSG2, NSMCE2, NSMCE3, NSRP1, NT5M, NTM, NTN3, NTPCR, NTRK3, NTSR2, NUAK1, NUCKS1, NUDT15, NUDT16L1, NUDT4, NUF2, NUP214, NUP54, NUPR1, NUS1, NXNL1, NXNL2, NYAP1, NYAP2, OC90, ODC1, OGFOD3, OPRM1, OR1N2, OR4C6, OR52K2, OR5K1, OR9A4, OR9K2, ORAI3, ORMDL3, OSBPL3, OSBPL8, OSBPL9, OSR1, OTP, OTUD7B, OTULIN, OXNAD1, P2RY2, P2RY6, P3H2, PABIR2, PACS1, PACS2, PADI4, PAFAH1B1, PAFAH2, PAK4, PAK6, PARD3B, PARK7, PARM1, PARP1, PARP14, PASD1, PAX5, PAX9, PC, PCARE, PCDH10, PCDH7, PCDHGC5, PCID2, PCMTD1, PCNA, PCNP, PCNX1, PCNX2, PCSK2, PDCD1LG2, PDCD6IP, PDE4B, PDE4C, PDE4D, PDGFC, PDLIM1, PDP2, PDXK, PEA15, PER2, PERP, PEX3, PEX5L, PFKL, PGAM2, PGF, PGPEP1L, PGS1, PHACTR4, PHF12, PHF14, PHF2, PHF20, PHLDA1, PHLDA3, PHOSPHO1, PHPT1, PIAS2, PID1, PIDD1, PIGL, PIK3AP1, PIK3CD, PIK3IP1, PIK3R1, PIKFYVE, PINX1, PIP5K1B, PITX2, PJA2, PKM, PKN2, PLA2G2F, PLA2G4A, PLAAT4, PLAC8, PLAGL2, PLBD1, PLCG2, PLCL1, PLD6, PLEK, PLEKHF1, PLEKHG1, PLEKHG3, PLEKHG7, PLET1, PLK2, PLK3, PLLP, PLN, PLPP3, PLPP4, PLSCR5, PLXNA1, PLXNA2, PLXNA4, PLXNB1, PLXNB2, PMAIP1, PNKD, PNN, PODXL, POLH, POLL, PON3, POPDC2, POR, POU2AF1, POU2AF2, POU2F2, POU5F1B, PPA2, PPARGC1B, PPCDC, PPDPFL, PPIF, PPL, PPM1D, PPP1R26, PPP1R2C, PPP1R3E, PPP2R3A, PRAC1, PRAG1, PRAM1, PRDM1, PRDM14, PRDM2, PRDX1, PRDX5, PRELID2, PREP, PRIM2, PRKAB1, PRKAB2, PRKAG2, PRKCB, PRKCD, PRKCE, PRKCSH, PRKD2, PRKX, PRMT3, PRMT7, PRMT8, PRMT9, PRNP, PRODH, PROM1, PRPF18, PRPF40A, PRPH, PRR22, PRR5, PRSS12, PRSS55, PSAP, PSAT1, PSD2, PSKH1, PSMA6, PSMD7, PSMD9, PSMF1, PTBP3, PTCD1, PTEN, PTER, PTGFRN, PTGIS, PTGR3, PTGS2, PTH2R, PTK2B, PTK7, PTMA, PTMS, PTP4A1, PTPN12, PTPN14, PTPN18, PTPRD, PTPRE, PTPRF, PTPRM, PTPRS, PTPRU, PTTG2, PUDP, PUM1, PURB, PURG, PXK, QKI, QRFP, QSOX2, QTMAN, R3HCC1, RAB10, RAB38, RAB3GAP2, RABGGTA, RAD51B, RAD51C, RAF1, RAI1, RALBP1, RALGAPA2, RALGDS, RAMP3, RANBP10, RANBP3L, RANBP6, RAP1GAP2, RAP2B, RAPGEF1, RAPGEFL1, RARB, RASA1, RASAL2, RASGRF1, RASL11A, RBBP5, RBL2, RBM14, RBM18, RBM19, RBM43, RCAN1, RCBTB2, RCC2, RCCD1, RCN1, RCSD1, RDX, RECK, REEP4, RERE, RFC3, RFLNA, RFX3, RFX7, RFXANK, RGMA, RGMB, RGS12, RGS18, RGS2, RGS20, RGS6, RHEX, RHOBTB2, RHOC, RHOD, RHOF, RHOH, RHOT2, RILPL1, RIN1, RIOK3, RIPOR1, RIPOR2, RMC1, RNASE1, RND3, RNF111, RNF144B, RNF187, RNF19B, RNF216, RNF6, RNF7, RNF8, RNLS, ROR2, RORA, RP1, RPAP3, RPL12, RPL18, RPL37A, RPL38, RPL5, RPLP2, RPS13, RPS19, RPS19BP1, RPS20, RPS27L, RPS3A, RPS6KA1, RPS6KB2, RPS7, RPTN, RPTOR, RPUSD4, RRAD, RRAGA, RRM1, RRM2B, RRP1, RRP12, RSRC1, RTEL1, RTL5, RTN4IP1, RTP1, RTP5, RTTN, RUNX1, RUNX3, RUSF1, RUVBL1, RXRA, RYBP, S100A6, S1PR1, S1PR4, SAC3D1, SACK1A, SACK1F, SACS, SALL4, SAMD4A, SAR1B, SARDH, SATB1, SATB2, SAXO6, SBF1, SBF2, SBSPON, SCAF11, SCAMP1, SCAND1, SCARA3, SCHIP1, SCIN, SCMH1, SCN4B, SCP2D1, SDC1, SDHAF3, SDK2, SEC11C, SELENON, SELPLG, SEMA3E, SEMA4B, SEMA4D, SEMA6A, SENP6, SERPINB11, SERPINE1, SERTAD1, SERTAD2, SESN1, SESN2, SESN3, SETMAR, SF3A3, SFSWAP, SFT2D1, SFXN2, SFXN5, SGCD, SGK1, SGMS1, SGPP1, SH2D4B, SH3BP2, SH3GL1, SH3GL2, SH3TC1, SHANK2, SHC3, SHCBP1L, SHH, SHISA3, SIGLEC14, SIKE1, SIL1, SIPA1L1, SIPA1L3, SIRPA, SKA3, SKAP2, SKI, SLC10A2, SLC12A4, SLC12A7, SLC16A1, SLC16A10, SLC16A7, SLC17A9, SLC19A1, SLC1A4, SLC20A1, SLC20A2, SLC24A5, SLC25A13, SLC25A40, SLC25A45, SLC25A47, SLC25A51, SLC27A5, SLC28A1, SLC28A3, SLC2A12, SLC2A13, SLC2A2, SLC33A1, SLC34A2, SLC35A3, SLC35F5, SLC39A13, SLC40A1, SLC44A3, SLC44A5, SLC46A1, SLC4A3, SLC5A1, SLC60A1, SLC6A3, SLC6A6, SLC7A5, SLC7A6, SLC8A3, SLC9A1, SLC9A8, SLC9A9, SLITRK1, SLITRK6, SLTM, SMAD3, SMAD5, SMARCA2, SMCO1, SMG7, SMG8, SMIM14, SMNDC1, SMPD3, SMUG1, SNAPC4, SNCA, SNRPD1, SNX19, SNX2, SNX22, SNX7, SOCS1, SOCS4, SOD1, SOFU1, SORCS1, SORCS2, SORCS3, SORL1, SOWAHB, SOX14, SOX2, SOX4, SP110, SPACA1, SPARC, SPATA12, SPATA18, SPATA31C2, SPATA31D1, SPECC1, SPEN, SPIN4, SPMIP10, SPMIP3, SPMIP9, SPNS3, SPOCK1, SPR, SPRED2, SPTSSA, SRA1, SRC, SRGAP2B, SRGN, SRRD, SRSF1, SRSF5, SRSF8, SSBP2, SSH1, SSR1, SSU72, ST6GAL1, ST6GALNAC2, ST6GALNAC5, STARD4, STAT1, STAT6, STC2, STEAP3, STIM2, STING1, STK10, STK17A, STOML3, STRA8, STRN, STX16, STXBP5, SUGCT, SULF2, SULT1C4, SUMO4, SUN5, SURF6, SUSD1, SYF2, SYK, SYNE2, SYNGR3, SYNJ2, SYNRG, SYPL1, SYT1, SYT8, SYTL1, SYTL2, SZRD1, TAB2, TAB3, TAC3, TACO1, TAF1B, TAFA2, TANC2, TANGO6, TANK, TAOK1, TARS3, TAS1R1, TATDN3, TBC1D19, TBC1D2, TBC1D22A, TBC1D4, TBC1D8, TBCA, TBCE, TBK1, TBL1XR1, TBL3, TBX18, TBX2, TBX5, TCAIM, TCF23, TCF3, TCF4, TCF7, TCF7L2, TDRD6, TDRD7, TEFM, TENM4, TENT4A, TENT5A, TERB2, TERF2IP, TEX10, TEX13B, TEX14, TEX261, TEX44, TEX9, TFEB, TFEC, TFRC, TGFA, TGFB2, TGFBI, TGFBR2, TGFBRAP1, TGS1, THBS2, THEM6, THEMIS2, THNSL1, THNSL2, THRB, THSD7B, TIAL1, TIFA, TIFAB, TIGAR, TIMM21, TIPE1, TIPIN, TKT, TLE4, TLK1, TLL2, TLR3, TLR4, TM7SF3, TMA16, TMBIM1, TMC3, TMC7, TMCC3, TMED10, TMED2, TMEM109, TMEM121, TMEM131, TMEM131L, TMEM132A, TMEM154, TMEM163, TMEM167B, TMEM168, TMEM170A, TMEM174, TMEM182, TMEM185B, TMEM217, TMEM222, TMEM229A, TMEM229B, TMEM237, TMEM250, TMEM260, TMEM266, TMEM270, TMEM38B, TMEM41A, TMEM45A, TMEM45B, TMEM47, TMEM69, TMOD3, TMSB10, TMT1A, TMTC4, TNFAIP3, TNFAIP8, TNFRSF10A, TNFRSF10B, TNFRSF10C, TNFRSF10D, TNFRSF14, TNFRSF17, TNFRSF1A, TNFRSF1B, TNFRSF8, TNFSF10, TNFSF14, TNFSF4, TNFSF8, TNIP2, TNIP3, TNNI1, TNS3, TOB1, TONSL, TOP1, TOP3B, TOR1AIP1, TOX2, TP53I3, TP53INP1, TP73, TPCN2, TPD52, TPK1, TPO, TRAF3, TRAF4, TRAK1, TRAPPC3, TRDMT1, TREML2, TREX2, TRIAP1, TRIM22, TRIM24, TRIM32, TRIM33, TRIM36, TRIM38, TRIM55, TRIM67, TRIM71, TRIM9, TRIOBP, TRIP11, TRIP4, TRIQK, TRPC7, TRPM1, TRPV2, TRRAP, TSC22D2, TSEN15, TSGA10, TSKU, TSLIG3B, TSLIG3C, TSN, TSPAN14, TSPAN9, TTC28, TUBA1B, TUBB6, TVP23A, TWSG1, TXN2, TXNL1, U2SURP, UBALD1, UBAP2, UBC, UBE2F, UBE2G2, UBE4B, UBIAD1, UBP1, UBR3, UBTD2, UCHL3, UGT2B7, UNC13A, UNC45B, UNC5B, UNCX, UNK, UNKL, UQCC6, UQCRHL, USP3, USP30, USP31, USP4, USP49, USP9X, USPL1, UST, UTRN, VAC14, VAMP3, VAMP4, VANGL2, VASH1, VAV2, VCF1, VCX, VEGFA, VEZF1, VIM, VIT, VOPP1, VPS13A, VPS13D, VPS36, VPS52, VPS8, VWA8, VWC2, VWCE, WASF1, WASF2, WBP4, WDFY2, WDFY4, WDR1, WDR20, WDR36, WDR4, WDR43, WDSUB1, WEE1, WFIKKN2, WFS1, WNK1, WNT10A, WNT3, WNT7A, WSB1, WSCD1, WTAP, WWOX, XKR4, XPC, XPNPEP1, XRN1, XXYLT1, YBX3, YJU2B, YKT6, YTHDC2, ZBED11, ZBTB10, ZBTB20, ZBTB25, ZBTB5, ZBTB7A, ZBTB7C, ZBTB8B, ZC3H12C, ZC3H12D, ZC3H6, ZC3H7A, ZC3HAV1, ZCCHC2, ZCCHC3, ZCWPW2, ZDHHC1, ZDHHC11, ZDHHC14, ZFHX3, ZFP36L1, ZFP64, ZKSCAN2, ZMAT3, ZMIZ1, ZMIZ2, ZMYND8, ZNF143, ZNF165, ZNF2, ZNF25, ZNF251, ZNF276, ZNF280D, ZNF319, ZNF337, ZNF33A, ZNF341, ZNF365, ZNF366, ZNF37A, ZNF398, ZNF423, ZNF440, ZNF487, ZNF488, ZNF517, ZNF518B, ZNF521, ZNF524, ZNF532, ZNF554, ZNF557, ZNF561, ZNF581, ZNF596, ZNF608, ZNF644, ZNF664, ZNF706, ZNF746, ZNF76, ZNF770, ZNF777, ZNF804A, ZNF81, ZNF837, ZNF839, ZNHIT3, ZNRF3, ZPLD1, ZSCAN10

Column: pgen.1004885.s011.xlsx-spacer_3_and_halfsite_count-symbol
Genes (231): AAR2, ACSM6, ACTB, ADA, ANKDD1A, ANKRD33B, ANKRD40, APC2, APOBEC3C, ARL2, ARL8B, ATP5MF, ATP5MJ, AURKAIP1, B4GALT7, BAZ2A, BCAS4, BCL2, BHLHE40, CAPRIN1, CCDC34, CCDC97, CD34, CD58, CDK2AP1, CHD9, CHMP6, CITED2, CLMN, CLTC, CMTR1, COMMD2, COPS7B, CPPED1, CPSF1, CTNNB1, CXCL12, DAD1, DCAF5, DCLRE1B, DCP1A, DCTN5, DDHD2, DDX1, DDX51, DLG1, DMAP1, DNAJC25, DRAP1, DTWD1, DUS1L, DUS2, EDC4, EGR3, EIF2B1, EIF4E2, EIF5B, ERMP1, EXD3, FAM3C, FBXL15, FBXO34, FCER2, FGF9, FLI1, FRA10AC1, GADD45B, GAREM2, GGACT, GLOD4, GNAI2, GORASP2, GRSF1, GSK3B, GSPT1, H2BC11, H4C16, H4C2, H4C3, HDDC3, HES1, HIPK2, HNRNPUL1, ID2, IFNGR2, IL10RA, IL21R, INTS1, INTS12, INTS5, IRF2BPL, JRK, JUND, KLHL12, KMT2A, LARS2, LDLRAD4, LRRC37A3, LRRFIP2, MACC1, MAPK1IP1L, MAPK8IP3, MBTPS2, MED23, MED4, METTL5, MGAT1, MOB3A, MRPL39, MRPL44, MRPS15, MRPS23, MTF2, MX1, NARS1, NCBP3, NDUFAF1, NDUFS7, NDUFV2, NECAP2, NEK8, NFKB2, NME1-NME2, NOL9, NOTCH1, NR1H3, NSFL1C, NSMCE3, NUDT15, NUF2, NUP54, ORMDL3, OTUD7B, OXNAD1, PARP1, PARP14, PCID2, PDP2, PHF12, PIK3AP1, PIKFYVE, PIP5K1B, PKM, PLAGL2, PLBD1, PLCG2, PPA2, PSD2, PSMF1, PTGIS, PTMS, R3HCC1, RAD51B, RAPGEF1, RFX7, RFXANK, RHOF, RPL12, RPS6KB2, RPS7, RPTOR, RTEL1, SAR1B, SCAND1, SERTAD2, SF3A3, SFXN5, SH3GL1, SKA3, SLC16A1, SLC25A51, SLC27A5, SLC33A1, SLC35A3, SLC39A13, SLTM, SMAD5, SMARCA2, SMG7, SNRPD1, SNX19, SPEN, SRC, SSBP2, SSU72, STAT1, SURF6, SZRD1, TAOK1, TATDN3, TBC1D19, TBL3, TDRD7, TEX14, TFEB, TFRC, THEM6, TMCC3, TMEM131, TMEM167B, TMEM222, TMSB10, TNFAIP3, TNFRSF8, TOR1AIP1, TRAF3, TRDMT1, TSEN15, TSLIG3B, U2SURP, UBC, UNKL, USP3, USP30, USP31, USP4, USPL1, VPS13D, VPS36, WBP4, WDR36, WTAP, XRN1, ZC3H6, ZDHHC14, ZMIZ1, ZNF276, ZNF398, ZNF581, ZNF76, ZNF839
